Gene lists read by software from the paper's tables and supplementary files (Rummagene). Names were converted to human gene symbols, whatever the organism studied; row order is not kept.

Genes (409): ABCA1, ABHD17C, ABHD6, ABI3BP, ACAP2, ACP6, ACVR2B, AHCTF1, ANGPTL4, ANKRD50, ANXA7, AP4E1, ARHGAP31, ARHGEF12, ARHGEF26, ARID2, ARL6IP1, ARRDC3, ASPM, ATAD2, ATAD2B, ATXN2, AURKA, B3GNT2, BHLHE40, BLVRB, BRCA2, C1orf115, C5orf34, CA12, CACUL1, CAD, CALCOCO1, CALM1, CAMK2A, CAPRIN2, CAPZA2, CAV1, CCDC127, CCDC15, CCNB1, CCNB2, CCND1, CCNG2, CCSAP, CD109, CD164, CD59, CDC14A, CDC25B, CDC42EP1, CDC45, CDC6, CDCA2, CDK17, CENPA, CENPE, CENPF, CENPH, CEP83, CHD1, CHKA, CHLSN, CKAP2, CLCN2, CLEC18A, CLEC18B, CLN5, CLSPN, CLU, CNOT6, CPLANE1, CPSF1, CPSF6, CTDSP2, CTNNAL1, CXCL1, DACT1, DBF4, DDB2, DDHD1, DENND3, DGKI, DIAPH3, DIRAS1, DIXDC1, DLGAP5, DNAJA1, DNAJC10, DNAJC21, DOC2B, DOCK6, DPYSL2, DSC1, DTL, DUSP4, DYNC2H1, DYRK2, E2F1, EDEM1, EEF2, EFNA5, EGFLAM, EHD1, ENTPD4, ERMP1, FADS2, FAH, FAM111B, FASN, FBXO30, FBXO32, FECH, FKBP4, FOSL2, GARRE1, GAS1, GAS2L3, GBP2, GDF15, GFOD1, GFPT2, GIGYF1, GLG1, GM2A, GNG2, GPCPD1, GPRIN3, GRN, GXYLT1, HBP1, HEMK1, HES1, HJURP, HMGB2, HMGCR, HMGCS1, HMGN1, HMGN2, HMMR, HOOK3, HPCAL4, HS3ST1, HSD17B4, HSPA1B, HSPA4L, IBTK, IDE, IMPDH2, INHBA, INTS6, IQCN, IRF2BPL, IRS2, ITGB1, ITGB5, ITPR2, ITSN2, JUNB, JUND, KANK2, KCTD3, KCTD5, KDM7A, KDR, KIAA0232, KIAA0930, KIF14, KIF18A, KIF20A, KIF2A, KIF2C, KIF3A, KLF11, KLHL18, KNSTRN, KNTC1, KPNA2, LAMC1, LAPTM5, LARP4, LBR, LDLR, LGALSL, LMAN1, LMLN, LMO7, LRP1, LRRFIP1, LTBP3, LTBP4, LYRM2, MACIR, MAP2K4, MAPK1IP1L, MAST3, MCM3, MCM4, MCM5, MCM6, MCM7, MDK, MEST, METTL9, MGLL, MGST1, MIDN, MPZL1, MST1R, MTMR10, MTURN, MYO19, MYO5A, MYOF, NCK1, NEDD4L, NEK2, NEMP1, NEURL1B, NPAS2, NRG1, NRP2, NSD1, NUP107, NXPE3, OCLN, ODC1, OGA, PABPC4, PAK1, PCLO, PDE4D, PGAP1, PHF20L1, PHLDA1, PHLPP2, PHYH, PIAS2, PIGN, PIK3R3, PIKFYVE, PIMREG, PITPNA, PKMYT1, PLCD1, PLCD4, PLEKHA8, PLK1, PLSCR4, PLXNA2, POC1B, POLR2H, POTEE, POTEF, PPDPF, PPP1R15A, PPP1R2, PPTC7, PRDM4, PREPL, PROX1, PRPF8, PSMD1, PSME4, PTTG1, PXK, QKI, QRICH2, RAB10, RAB3B, RAB4B, RAN, RARS1, RBFA, RFK, RGPD6, RGPD8, RHBDF1, RHOBTB3, RND3, RNF145, RPH3AL, RPL12, RPL15, RPL24, RPL28, RPL31, RPL34, RPL7, RPS13, RPS20, RRM2, RUFY3, RUNX1, RYK, SACM1L, SAMD4A, SAV1, SCAMP1, SCARB2, SCD, SCLT1, SCNN1D, SEC61A2, SEMA3C, SESN3, SGO2, SH3PXD2B, SH3TC1, SLC15A5, SLC16A14, SLC1A4, SLC20A1, SLC25A37, SLC2A4RG, SLC35E3, SLC3A2, SLC43A2, SLC44A2, SLC5A3, SLC7A2, SMAD7, SNX14, SOAT1, SORBS2, SOX9, SPAST, SPIRE2, SPRING1, SPRY4, SQLE, SRRT, SS18, ST8SIA1, STARD4, STAT2, STAT3, SVEP1, SYNE1, SYNE2, TANC1, TANC2, TBX2, TCF19, TFCP2, TGFA, TIA1, TIGAR, TIMELESS, TLK1, TLR6, TMEM170B, TMEM33, TMEM50B, TMUB1, TMX3, TNFRSF11B, TOP2A, TP53, TP53I3, TPD52L1, TPX2, TRAF5, TRIB1, TRIM22, TRIR, TROAP, TRPM4, TSC22D4, TUBE1, TUFT1, TUNAR, TXLNB, UBA3, UBA5, UBE2C, UGP2, UHRF1, UNK, USP34, USP6NL, UVSSA, VAMP2, VANGL1, WDR77, WWP2, XPO1, XPO6, YAF2, YTHDC1, ZMAT3, ZNF138, ZNF185, ZNF281, ZNF367, ZNF431, ZNF433, ZNF44, ZNF441, ZNF442, ZNF470, ZNF563, ZNF627, ZNF682, ZNF700, ZNF736, ZNF737, ZNF746, ZSWIM6
Column: DataSheet_1.xlsx-Supp_Table1-Supplementary_Table_1_Significantly_differentially_expressed_genes_in_CF466_model_selinexor_vs_vehicle_control; DataSheet_1.xlsx-Supp_Table1-Unnamed_1
Caption: to assess in vivo efficacy of SINE compounds, with molecular characterization of post-treatment tumors (**Supplemental Figure S1**)  Click here for additional data file

Genes (140): ABCA1, ADCY7, AJUBA, AKIRIN1, AP4E1, ARMCX1, ARRDC3, ATAD2B, ATP8B1, BCL6, BMF, C5AR1, CAPN5, CCDC80, CCN1, CCNG2, CD99, CDC42EP1, CHLSN, CLEC18A, CLEC18B, CLEC18C, CNNM4, COL1A2, COQ8A, CPSF6, CRYAB, DDB2, DLGAP4, DSC2, DUSP16, EZH2, FAM199X, FBXO30, FBXO32, FLRT2, FMOD, FOS, FOSL2, FRK, GDF15, GNG2, GPC2, GPCPD1, GPX3, GSE1, HJURP, HMGB2, HMGN1, HMGN2, IQCN, JUN, KCNAB2, KLF4, KPNA2, KRT13, LASP1, LDLR, LITAF, LRP1, MAGED2, MAPK1IP1L, MDK, MEF2D, MEST, METTL9, MEX3A, MXRA5, N4BP3, NFE2L1, NFIX, NGEF, NR4A1, NSF, NUFIP2, ODC1, OGA, P2RX7, PANK3, PCLO, PFKFB3, PHF20L1, PLCD1, PLCD4, PLEKHG3, PLXNA2, PLXNA3, PPDPF, PPP1R3C, PREPL, PRLR, PTP4A1, RANBP3L, RCAN1, RGS16, RNF44, SACK1G, SAMD4A, SGK1, SGMS2, SH3TC1, SLC16A14, SLC3A2, SLC43A2, SLC44A2, SOCS4, ST6GAL1, STARD9, SYNE1, TGFB2, THRA, TIA1, TMBIM1, TMEM43, TMEM70, TP53, TRIB1, TRIM22, TRIM27, TRIM38, TRIM8, TRPM4, TTC13, TTN, TUFT1, USP34, VAMP2, VMP1, XPO1, XPO6, ZC3H14, ZFP36L1, ZNF385A, ZNF433, ZNF44, ZNF441, ZNF442, ZNF518B, ZNF627, ZNF844
Column: DataSheet_1.xlsx-Supp_Table_2-Supplementary_Table_2_Significantly_differentially_expressed_genes_in_SF8894_model_selinexor_vs_vehicle_control; DataSheet_1.xlsx-Supp_Table_2-Unnamed_1
Caption: to assess in vivo efficacy of SINE compounds, with molecular characterization of post-treatment tumors (**Supplemental Figure S1**)  Click here for additional data file

Genes (1644): AARS1, ABCA1, ABCA2, ABCC3, ABHD3, ABHD4, ABR, ACADVL, ACAT2, ACER2, ACLY, ACSL1, ACTA2, ACTB, ACTG1, ACTR3, ACVR1, ACVR1C, ADAM15, ADAM28, ADAM32, ADAM9, ADAMTS6, ADAMTSL3, ADAR, ADCY1, ADCY6, ADGRA1, ADGRA3, ADGRE5, ADI1, ADM, ADSL, AEBP2, AFDN, AFF4, AFG2A, AGAP1, AGFG1, AGPAT1, AGRN, AHCTF1, AHCYL2, AHDC1, AHR, AIP, AJM1, AK4, ALCAM, ALDH3A2, ALDOC, ALG13, ALMS1, AMD1, AMMECR1, ANAPC5, ANGPTL2, ANGPTL4, ANK1, ANKHD1, ANKRD10, ANKRD18B, ANKRD44, ANLN, ANXA2, ANXA5, AP1S3, AP3S1, APLN, APOBEC3F, APOBEC3G, APOL1, APOL6, APOLD1, AR, ARAP1, ARAP2, ARHGAP11A, ARHGAP17, ARHGAP29, ARHGAP31, ARHGEF10, ARHGEF17, ARHGEF2, ARHGEF39, ARHGEF40, ARID1A, ARL5A, ARL6IP1, ARLN, ARMC10, ARPC5, ARPP19, ARRB1, ARRDC3, ARSB, ARSI, ASAP1, ASAP3, ASF1B, ASPH, ASPM, ATAD2, ATAD3B, ATAD5, ATF3, ATF6B, ATF7, ATF7IP, ATG12, ATG2A, ATN1, ATOSB, ATP10D, ATP1A1, ATP2B4, ATP5MJ, ATP8A1, ATP9B, ATXN1, ATXN2L, AURKA, AURKB, AZIN1, B3GNT2, B4GALNT1, B4GALT6, BAG6, BAHD1, BAIAP2L1, BARD1, BAZ2A, BBC3, BBX, BCL6, BCL9L, BCOR, BCORL1, BHLHE40, BIRC3, BIRC5, BLM, BLOC1S6, BMAL2, BNIP3L, BPNT2, BRAF, BRCA1, BRCA2, BRIP1, BRK1, BRPF3, BRWD1, BRWD3, BTG2, BTN3A1, BTN3A2, BUB1, BUB1B, BUB3, BZW1, C12orf75, C17orf107, C1QBP, C1R, C21orf58, C2orf69, C3orf70, C5, C5AR1, C6orf163, C8orf58, CA11, CAB39L, CACNA1I, CALB2, CALCOCO1, CALM1, CALR, CAMK2A, CAMK2D, CAMTA2, CAPN1, CAPN2, CAPN5, CAPZA1, CASK, CASP3, CAV1, CAV2, CBFA2T2, CBFB, CBX3, CBX4, CBX6, CBX7, CCDC150, CCDC18, CCDC80, CCDC9B, CCNA2, CCNB1, CCNB2, CCND1, CCNE2, CCNF, CCNG2, CCNY, CCT6A, CD109, CD24, CD44, CDC25B, CDC27, CDC42SE1, CDC7, CDCA2, CDCA3, CDCA5, CDCA7, CDCA8, CDH19, CDIN1, CDIPT, CDK1, CDK2, CDK2AP1, CDK6, CDK7, CDKN1A, CDKN2B, CDKN3, CDON, CDS2, CDT1, CEACAM19, CEACAM6, CEBPD, CELSR2, CENATAC, CENPA, CENPB, CENPE, CENPF, CENPH, CENPI, CENPK, CENPM, CENPN, CENPP, CENPU, CEP128, CEP135, CEP152, CEP192, CEP55, CEP57L1, CEP70, CEP78, CEP97, CES2, CFDP1, CFL1, CHAF1A, CHCHD6, CHD1L, CHD2, CHD3, CHD7, CHD8, CHEK1, CHI3L2, CHIC1, CHORDC1, CHRD, CHRNA7, CHST3, CHST4, CHUK, CILK1, CIP2A, CIRBP, CISD2, CISH, CIT, CITED2, CKAP2L, CKS2, CLIC1, CLIP2, CLN5, CLSPN, CMBL, CMC2, CNKSR2, CNNM4, CNOT12, CNOT2, CNOT6, COL1A1, COL26A1, COL9A1, COPZ2, CORO6, COX7A2, CPEB2, CPEB4, CPT1A, CPTP, CPXM2, CRABP2, CREBBP, CREBRF, CRELD1, CRIP2, CRLS1, CRY2, CRYAB, CSF1, CSNK1G1, CTC1, CTDSP2, CTNNA1, CTPS1, CUEDC1, CXorf38, CYB5R1, CYB5R2, CYBRD1, CYFIP2, CYP26B1, CYP2R1, CYP4F12, CYP4F3, CYRIB, CYTH3, DAAM1, DACT1, DAG1, DAP, DBI, DCAF13, DCAF8, DCLK2, DDIT4L, DDX11, DDX23, DDX60L, DEGS1, DEK, DENND4C, DENND5A, DEPDC1, DEPDC1B, DEPP1, DESI2, DGKI, DHCR24, DHCR7, DHFR, DHX15, DHX35, DHX38, DIAPH3, DIO2, DISP2, DLGAP1, DLGAP4, DLGAP5, DMTF1, DNA2, DNAH8, DNAJB2, DNAJB6, DNAJC10, DNAJC16, DNER, DNMBP, DNMT1, DOCK11, DOCK9, DOK6, DPF2, DPF3, DRAM1, DROSHA, DSG2, DTL, DTX3L, DTYMK, DUSP1, DUSP10, DUSP16, DUSP6, DUSP7, DVL1, DYNLL2, DYRK1B, E2F1, E2F2, E2F4, ECHDC1, ECM1, ECT2, EDA2R, EDAR, EEA1, EEF1AKMT2, EEF1D, EFCAB14, EFEMP1, EFEMP2, EFR3A, EGLN3, EGR1, EIF2AK2, EIF2S1, EIF3F, EIF4A2, EIF4E, EIF4EBP2, ELF1, ELL, ELOVL5, EMC1, EMP2, EMP3, ENAH, ENPP2, ENPP4, ENSA, EP300, EPAS1, EPB41L1, EPB41L2, EPB41L4A, EPHB4, EPHX1, EPOR, EPS8L2, EPSTI1, ERAP2, ERBB2, ERF, ERFL, ERG28, ERI1, ERLIN2, ERO1A, ERP44, ESCO2, ESPL1, ESR2, ESYT1, ETHE1, ETV5, EVC, EVL, EXO1, EXT1, EXTL2, EZH2, FADS1, FADS2, FAM111B, FAM133B, FAM13A, FAM156A, FAM156B, FAM168A, FAM53B, FANCA, FANCD2, FANCI, FAT4, FBN1, FBRS, FBXO11, FBXO38, FBXO5, FBXW7, FCHO1, FCHSD2, FDPS, FDXR, FGD1, FGFR1, FKBP4, FLCN, FLG, FLT4, FLVCR1, FNBP1L, FNBP4, FNDC1, FNIP1, FOS, FOSL1, FOSL2, FOXK1, FOXM1, FOXO1, FOXO3, FOXO3B, FRMD8, FRY, FSD1L, FSTL3, FUS, FXR2, FYCO1, FZR1, GABARAPL1, GABPB2, GABRB2, GALK2, GALNT10, GALNT17, GAN, GAPDH, GAREM1, GARRE1, GAS1, GAS2L3, GAS6, GBA1, GBE1, GBP1, GCC2, GCNT4, GDF15, GGH, GINS1, GINS4, GIT1, GJA3, GLI2, GM2A, GMDS, GMFB, GNAI3, GNPTAB, GNS, GOLPH3L, GOSR2, GPC1, GPC6, GPCPD1, GPHN, GPI, GPR180, GREB1, GRN, GSTM3, GTF2A1, GTF3A, GTPBP1, GTSE1, H1-0, H2AC12, H2AC13, H2AC14, H2AC6, H2AZ2, H2BC10, H2BC5, H2BC6, H3C15, H3C7, H3C8, HACD1, HACD3, HAPLN1, HAPLN3, HAS3, HAUS8, HCFC1, HDAC5, HECTD2, HEG1, HELLS, HELZ2, HERC3, HERC4, HEXB, HIPK1, HIVEP1, HIVEP2, HJURP, HLA-E, HMGB1, HMGB2, HMGB3, HMGCR, HMGCS1, HMGN1, HMGN2, HMGXB3, HMMR, HNRNPA2B1, HNRNPAB, HNRNPD, HNRNPH1, HNRNPL, HNRNPR, HOPX, HP1BP3, HS1BP3, HS6ST3, HSD17B11, HSD3B7, HSF1, HSP90AB1, HSP90B1, HSPA1A, HSPA4L, HSPB8, HVCN1, HYPK, IARS2, ICAM1, ICMT, ID1, IDI1, IER5, IFI35, IFI6, IFIH1, IFIT1, IFIT2, IFIT3, IFNAR1, IFT57, IGBP1, IGDCC4, IGF2R, IGFN1, IKBIP, IL17RA, IL18, IL6ST, ILF2, ILRUN, INPPL1, INSIG1, INSR, INTS10, INTU, IPO9, IQCN, IQGAP3, IRAK1, IRS2, ISCU, ISG15, ISYNA1, ITGA10, ITGA3, ITGB5, ITGB8, ITIH6, ITPR3, JADE1, JADE2, JMJD1C, JUN, JUP, KANK2, KAT6A, KATNAL1, KAZALD1, KDELR2, KDELR3, KDM2A, KDM5D, KDM6A, KDM6B, KDM7A, KDR, KHNYN, KIAA1191, KIAA1217, KIAA1671, KIF11, KIF13A, KIF14, KIF15, KIF18A, KIF18B, KIF1C, KIF20A, KIF20B, KIF22, KIF23, KIF2C, KIF3C, KIFC1, KLC1, KLF10, KLF11, KLF13, KLF3, KLF4, KLF9, KLHDC10, KLHDC4, KLHL18, KLHL24, KLHL7, KLK10, KLK7, KMT2A, KMT2C, KMT2D, KMT2E, KNL1, KNSTRN, KNTC1, KPNA1, KPNA2, KREMEN1, LAMA5, LAMB2, LAMP2, LARP1B, LASP1, LDB1, LDHA, LDLR, LENG8, LGALS1, LGALS3BP, LGALSL, LIMK2, LIMS1, LIN52, LMCD1, LMNB1, LMNB2, LNPEP, LOC102724594, LONP2, LPCAT3, LPP, LRMDA, LRP1, LRP8, LRRC17, LRRC37B, LRRC42, LRRC59, LRRC8A, LRRC8B, LRRFIP1, LRRFIP2, LRRN1, LSM4, LTBP2, LVRN, LY6E, LYPLA1, LZTS1, LZTS3, MACROH2A1, MAD2L1, MAGED2, MAGOHB, MAMSTR, MAN1B1, MAP4, MAP4K4, MAP7D1, MAPK10, MAPK1IP1L, MAPK8IP3, MAPKAPK5, MARCHF8, MARCKS, MAST2, MAST3, MATN2, MAX, MBP, MCEE, MCF2L2, MCM10, MCM3, MCM4, MCM5, MCM7, MCM8, MCU, MCUB, MDK, MDM2, MED12, MED29, MED4, MEF2D, MELK, MEST, MEX3C, MFAP5, MFF, MFSD12, MGAT4B, MGAT5, MICALL1, MIDEAS, MIDN, MKI67, MKNK2, MLLT6, MMD, MMP14, MMS22L, MN1, MND1, MORC3, MOXD1, MPHOSPH9, MPRIP, MR1, MRGBP, MRGPRX3, MRPL3, MSANTD3, MSH2, MSH6, MSL1, MSMO1, MSRB3, MTA2, MTCL1, MTCL2, MTHFR, MTURN, MUC1, MUC16, MVD, MVK, MX1, MXI1, MXRA5, MYBL1, MYBPC2, MYC, MYD88, MYEF2, MYEOV, MYH15, MYL12A, MYL12B, MYL9, MYO15A, MYO18A, MYOF, MYSM1, MZT1, MZT2A, MZT2B, N4BP1, NAA25, NAMPT, NAP1L1, NAPG, NASP, NAV1, NAV2, NCAPD2, NCAPG, NCAPG2, NCK2, NCOA2, NCOR2, NDC1, NDC80, NDRG3, NDRG4, NDUFB11, NEB, NEDD4, NEIL3, NEK2, NEK7, NEURL1B, NEXMIF, NF2, NFAT5, NFATC2, NFIB, NFIX, NFKBIA, NFKBIE, NFYA, NGFR, NINJ1, NIPAL3, NLGN4Y, NME1, NME4, NNT, NOG, NOL6, NOTCH2, NOVA1, NPAS1, NR1D2, NR1H2, NR2F2, NRP2, NSD2, NSRP1, NUCB2, NUDCD2, NUDT15, NUDT16, NUDT3, NUDT5, NUDT6, NUF2, NUMA1, NUP107, NUP58, NUP85, NUSAP1, NWD1, NXF1, NXPH3, OAS1, OAS2, OAS3, ODF2L, OGA, OGDH, OGFRL1, OLFML2A, OPTN, ORC1, ORC6, OS9, OSBPL3, OSTC, OTOGL, OTUD4, OXCT1, OXTR, P2RX7, P4HA1, PALS2, PANK3, PAQR4, PARM1, PARP10, PARP12, PARP14, PARP3, PARP9, PAWR, PAXIP1, PBK, PBXIP1, PCDH1, PCDH11Y, PCDH18, PCDH9, PCDHA10, PCDHB11, PCDHB12, PCDHB14, PCK2, PCLAF, PCNT, PCYOX1, PDCD4, PDE4A, PDGFB, PDGFC, PDGFRB, PDIA6, PDIK1L, PDK1, PDK4, PDLIM2, PDLIM5, PEDS1, PEG10, PELI1, PER1, PEX12, PEX6, PFKFB4, PGAP4, PGK1, PGM3, PGPEP1, PHB2, PHC1, PHEX, PHF1, PHF19, PHF8, PHKB, PHLDA1, PHLPP2, PHTF2, PI4KB, PID1, PIK3C3, PIK3IP1, PIK3R3, PIM1, PIMREG, PINK1, PIP4K2B, PKD1, PKMYT1, PKP2, PLAC8, PLBD1, PLBD2, PLCD1, PLCD3, PLCG1, PLCG2, PLD3, PLEKHA1, PLEKHA8, PLEKHB1, PLEKHH2, PLEKHM2, PLEKHO2, PLK1, PLK2, PLK4, PLOD2, PLSCR1, PLSCR4, PLTP, PLXNB2, PMEPA1, PML, PMP2, PNMA2, PNRC1, POC1A, POFUT4, POLA2, POLD3, POLE, POLE2, POLG, POLH, POLQ, POLR2L, PON2, POU6F1, PPDPF, PPFIA4, PPIA, PPIB, PPP1R3C, PPP2R5D, PPP4R1, PPP4R3A, PPP4R3B, PPP6C, PREPL, PRIM2, PRKCA, PRKD2, PRKDC, PRKG2, PRMT2IP, PRMT5, PROCR, PRPF38A, PRR11, PRR12, PRRC2A, PRRX1, PRTG, PSMA1, PSMA3, PSMC6, PSMD14, PSRC1, PSTPIP2, PTBP2, PTCH1, PTCHD4, PTGS2, PTMA, PTP4A2, PTPN11, PTPN12, PTPN23, PTPN4, PTPRB, PTPRK, PTPRS, PTPRT, PTPRU, PUM1, PURA, PVR, PYGL, RAB11B, RAB22A, RAB3B, RAB6B, RACGAP1, RAD18, RAD51AP1, RAD54L, RAI1, RALGPS1, RAN, RANBP17, RAP2A, RAP2B, RAPH1, RASAL2, RASSF9, RB1, RBBP8, RBCK1, RBL1, RBL2, RBM3, RBM4, RBX1, RDH11, RECQL, RECQL4, REEP2, RELT, RETREG2, RETSAT, RFC3, RFC5, RFWD3, RGL2, RGMB, RGS17, RGS3, RHBDF2, RHBDL2, RIC1, RIC8B, RIMKLB, RMI2, RMND5A, RNASEH2B, RNF103, RNF125, RNF133, RNF145, RNF150, RNF152, RNF185, RNF19A, RNF19B, RNF213, RNF38, RNF40, RNF44, ROBO1, RPAP1, RPL15, RPL21, RPL22, RPL22L1, RPL26, RPL36A, RPL4, RPL5, RPL6, RPL7, RPL9, RPS15A, RPS16, RPS24, RPS25, RPS3A, RPS7, RRM1, RRM2, RRM2B, RRP12, RSBN1, RSRC2, RSU1, RTN2, RTN4, RTN4RL1, RTRAF, RXRA, RYBP, S100A10, S100A6, SAAL1, SACM1L, SAMD9, SAP30, SAPCD2, SARS1, SASH1, SC5D, SCLT1, SCRIB, SDC3, SEC11A, SEC13, SEC22B, SEC61B, SEC61G, SELENOM, SEM1, SEMA4B, SEMA6C, SEPTIN2, SERINC1, SERINC3, SERPINB1, SERPINB6, SERPINB9, SERPINE2, SERTAD2, SESN1, SESN2, SETD1B, SEZ6L2, SFMBT2, SFPQ, SFXN5, SGCE, SGK1, SGO1, SGO2, SGTB, SH3PXD2A, SHC2, SHCBP1, SHFL, SHISA5, SIDT2, SIN3B, SIPA1L3, SIRAL2, SIRPA, SIVA1, SIX1, SKA1, SKA2, SKA3, SKAP2, SLC12A7, SLC15A3, SLC16A14, SLC16A3, SLC20A2, SLC25A3, SLC25A39, SLC25A5, SLC25A6, SLC27A3, SLC35A1, SLC35A5, SLC35D1, SLC38A1, SLC38A10, SLC39A8, SLC3A2, SLC43A2, SLC44A2, SLC48A1, SLC4A2, SLC7A11, SLC7A5, SLC7A6, SLC9A1, SLC9A6, SLFN13, SLITRK5, SLMAP, SMAD2, SMAD4, SMARCC2, SMARCE1, SMC1A, SMC2, SMC4, SMC6, SMCHD1, SMCO2, SMCR8, SMIM15, SMO, SMS, SNRPA1, SNRPD2, SNX2, SNX3, SNX33, SNX5, SNX9, SOCS2, SOCS3, SORBS2, SOX4, SOX5, SPAG5, SPARC, SPATA18, SPATA20, SPATS2L, SPC24, SPC25, SPDL1, SPEN, SPOCK1, SPPL3, SPRYD3, SPTAN1, SPTBN2, SPTBN5, SPTLC2, SQLE, SQSTM1, SRD5A1, SREBF1, SREK1, SRF, SRP9, SRPRB, SRRM2, SRSF10, SRSF3, SRSF4, SRSF5, SRSF6, SSBP3, SSR3, SSUH2, SSX2IP, ST3GAL2, STAG2, STARD13, STARD4, STARD9, STAT1, STAT3, STAT6, STC1, STIL, STIM1, STIM2, STK17B, STK32C, STMN1, STRAP, STT3B, STX16, STX2, SUB1, SUCLA2, SUFU, SUGP2, SUMO2, SUMO3, SUSD5, SUSD6, SUZ12, SYNJ2, SYVN1, TACC1, TACC2, TACC3, TACR1, TAF1D, TAFA2, TAPBP, TARBP1, TAS2R20, TBC1D13, TBC1D9, TBXT, TCAIM, TCF19, TDRD3, TDRKH, TEAD1, TENT5A, TET1, TEX10, TEX14, TFDP1, TFRC, TGFA, TGOLN2, THAP12, THBS3, TIAM2, TICAM1, TICRR, TIMELESS, TIMP2, TK1, TKT, TLCD3A, TLE1, TLE2, TLE5, TLR3, TLR6, TM4SF1, TM7SF3, TMA7, TMCC3, TMEM123, TMEM140, TMEM158, TMEM164, TMEM165, TMEM167A, TMEM167B, TMEM170B, TMEM181, TMEM184B, TMEM43, TMEM59, TMEM94, TMEM97, TMPO, TMSB10, TNFRSF10A, TNFRSF10B, TNFRSF10D, TNFRSF12A, TNFRSF14, TNFRSF1A, TNFSF9, TNK2, TNRC18, TNRC6B, TNS2, TNXB, TOB1, TOB2, TOMM34, TOP2A, TOPBP1, TOR1AIP1, TP53, TP53I11, TP53INP1, TPBG, TPCN1, TPD52, TPI1, TPM4, TPP1, TPPP, TPRG1L, TPX2, TRA2A, TRA2B, TRAM2, TRANK1, TRERF1, TRIM22, TRIM32, TRIM38, TRIM47, TRIM56, TRIM8, TRIOBP, TRIP13, TRMT2B, TRO, TROAP, TRPM4, TRPV4, TSEN15, TSLIG3A, TSPYL1, TSPYL2, TTC28, TTC3, TTC7B, TTK, TTL, TUBA1A, TUBB6, TUFT1, TVP23C, TXLNB, TXNIP, TXNL4A, TYMS, U2AF1, UAP1, UBA6, UBA7, UBASH3B, UBB, UBC, UBE2E3, UBE2G1, UBE2H, UBE2L6, UBE2QL1, UBE2V1, UBQLN2, UCKL1, UFC1, UGDH, UGGT2, UGP2, UHRF1, UHRF2, ULK1, UNC5C, UQCRB, UQCRFS1, UROS, USP11, USP12, USP15, USP22, USP53, UTP14C, UTP25, UVSSA, UXT, VAMP2, VASP, VAT1, VCL, VCPIP1, VDAC1, VEGFA, VIM, VLDLR, VMP1, VPS26B, VSIG10, VSIR, VWA1, VWCE, WASF2, WASHC2A, WBP1L, WBP2, WDHD1, WDR33, WDR62, WDR76, WDR86, WFDC1, WIPF2, WNK1, WNT10A, WNT7B, WSB1, WSB2, WTIP, WWC2, XAF1, XPC, XPO1, XRCC2, YARS1, YPEL2, YWHAB, YWHAQ, ZBTB10, ZBTB20, ZBTB4, ZBTB7B, ZC3H3, ZC3H7A, ZCCHC14, ZDHHC20, ZDHHC9, ZEB2, ZER1, ZFHX3, ZFP36, ZFP36L1, ZFP64, ZFP90, ZFPM1, ZFYVE1, ZFYVE9, ZGRF1, ZHX2, ZMIZ1, ZMIZ2, ZMYM3, ZNF148, ZNF207, ZNF219, ZNF337, ZNF33B, ZNF367, ZNF395, ZNF426, ZNF429, ZNF431, ZNF433, ZNF44, ZNF442, ZNF462, ZNF492, ZNF519, ZNF532, ZNF558, ZNF587B, ZNF609, ZNF615, ZNF627, ZNF646, ZNF680, ZNF727, ZNF732, ZNF736, ZNF737, ZNF738, ZNF75A, ZNF808, ZNF836, ZNF844, ZNF860, ZNF862, ZNF878, ZNF91, ZNFX1, ZNG1C, ZNG1F, ZSWIM6, ZSWIM8, ZWINT
Column: DataSheet_1.xlsx-Supp_Table3-Supplementary_Table_3_Significantly_differentially_expressed_genes_in_CF365_model
Caption: to assess in vivo efficacy of SINE compounds, with molecular characterization of post-treatment tumors (**Supplemental Figure S1**)  Click here for additional data file

Paper: PMC9434827 (part 1 of 2)
